Paper: PMC6531473
Source: Rummagene, which extracts columns of genes from supplementary tables. Genes are given as human symbols even where the study used another organism, and not in the table's order.

Column: 41698_2019_87_MOESM15_ESM.xlsx-myPlan-Original_gene_signatures
Caption: MammaPrint in addition to the two lung cancer MGTs (Fig. 5e; Supplementary Data file S**14**)  Data file S14
Genes (112): SCUBE2, KIF20A, DCK, IGFBP5, RECQL5, ERBB3, PITRM1, RAB6B, CCNE2, ECT2, PBK, GRB7, TOP2A, ALDH4A1, KIF11, SLC2A3, GMPS, RAD51, NMU, UCHL5, MS4A7, NUSAP1, BUB1B, PLAAT1, CDCA3, GSTM3, CDC20, PCLAF, STK32B, BAG1, ESR1, RASSF7, AURKA, ASPM, FUT3, RUNDC1, DLGAP5, MMP11, MTDH, MMP9, RAD54L, DIAPH3, MCM10, SERF1A, BBC3, RND3, GNAZ, LCK, DTL, DHX58, LIN9, MKI67, LPCAT1, EXT1, MCM6, AP2B1, RRM2, ADGRG6, ECI2, PLK1, FLT1, CD68, BCL2, WNT3A, CDK2AP1, NDC80, TSPYL5, KDM7A, COL4A2, TMEM74B, SKA1, MSANTD3, ASF1B, RFC4, PTTG1, MYBL2, CDCA7, CCNB1, PALM2AKAP2, CDKN3, CEP55, FGF18, CMC2, CDCA8, SH3BGR, PRC1, BRCA1, TK1, CENPM, EGLN1, GPR180, FOXM1, BIRC5, EBF4, OXCT1, MELK, CDC42BPA, CTSV, CDC6, ZNF385B, ESM1, GSTM1, CENPA, CCN4, RTN4RL1, ERBB2, TGFB3, CENPF, QSOX2, PGR, ORC6, IL11

Column: 41698_2019_87_MOESM15_ESM.xlsx-Pervenio-AURKA
Caption: MammaPrint in addition to the two lung cancer MGTs (Fig. 5e; Supplementary Data file S**14**)  Data file S14
Genes (15): PGR, MMP11, GSTM1, GRB7, BAG1, ESR1, CTSV, CCNB1, ERBB2, MKI67, BCL2, CD68, BIRC5, MYBL2, SCUBE2

Column: 41698_2019_87_MOESM16_ESM.xlsx-Sheet1-Upregulated_in_high-risk_group
Caption: that were exclusive to either lung or breast cancers (Fig. 5f; Supplementary Data file S**15**)  Data file S15
Genes (14): NR1D1, TDRD12, ENC1, BCL2L15, CENPI, LY6E, FAM81B, AGXT, CASP14, S100A14, PAX9, SLC39A8, HOXA13, TSPAN8

Column: 41698_2019_87_MOESM16_ESM.xlsx-Sheet1-Unnamed_1
Caption: that were exclusive to either lung or breast cancers (Fig. 5f; Supplementary Data file S**15**)  Data file S15
Genes (120): C5orf63, ASF1B, VGF, IGF2BP3, CENPL, XRCC3, C1QTNF2, CFAP157, PHLPP1, PLCXD3, TTK, AURKB, AKIP1, TYMS, APOBEC3B, DSCC1, CDH2, AURKA, PRIM2, KIF14, BRSK2, RTBDN, PARP3, SPDL1, CDKN2B, INTU, MYOZ1, MKS1, PRC1, S100A12, GNG4, CENPK, UBE2S, TMEM94, MYOC, ADAMTS1, VLDLR, UHRF1, ECE2, ADGRG6, TRIM9, CDCA8, MAGEB4, ZBTB46, KCTD14, PLA2G7, OR4A16, SYN1, KPNA2, PCGF1, CHTF8, GINS2, BRIP1, CHRAC1, TDRD1, CKAP2, DLGAP5, ITGB3BP, SLC26A2, PHETA2, UBE2T, JOSD1, CRYGD, CCNE1, CCNE2, NCKAP5, VNN2, CDC25C, SCNM1, MAGEB2, MCM4, PRDM15, BPI, RAB7B, PCSK1N, UBE2C, TNFRSF12A, FBRSL1, MPZ, KIF22, CDCA5, HSD11B1, TAF1C, SLC2A13, MPZL2, ELANE, TDRD12, BIRC5, CHRDL1, SCGB2A1, LMF1, EN1, ECT2, INCENP, ESCO1, IFFO1, SKA1, EXD3, RCBTB1, DDX11, KIF18B, RBM41, ADIPOQ, NCAPD2, PBK, IGF2BP2, ZNF408, ZSWIM9, MUC4, APOBEC3A, MMP8, SPC25, MMP7, CCNB2, PRR3, CXCL9, MMP12, DIPK2A, TK1, LDLRAD3

Column: 41698_2019_87_MOESM16_ESM.xlsx-Sheet1-Unnamed_2
Caption: that were exclusive to either lung or breast cancers (Fig. 5f; Supplementary Data file S**15**)  Data file S15
Genes (17): CXCL5, PACC1, DGKG, PTPRZ1, NAGPA, SMCO3, CEACAM8, MYOZ1, KMT5A, BCAN, NUAK1, MUS81, DEFA4, CCDC74A, SWSAP1, MUC4, PCSK1

Column: 41698_2019_87_MOESM16_ESM.xlsx-Sheet1-Unnamed_3
Caption: that were exclusive to either lung or breast cancers (Fig. 5f; Supplementary Data file S**15**)  Data file S15
Genes (131): PRTN3, RASGRP4, PHGDH, TNFRSF1A, AKR1B10, OTC, GP1BA, CCNE1, ART3, RAD51D, JRK, PTX3, LCOR, DEFA4, VNN2, KLK6, LCN2, DCAF15, MARCO, MYOC, PPP2R3C, S100A7A, PGLYRP1, LOXL4, PLIN2, BBOX1, S100A3, APOC3, ADGRL3, RNASE3, AADAT, PAX9, CDCA5, ADGRG6, IL1B, CLC, PNMA5, MPO, S100A9, SCN7A, MPZL2, FABP7, PROM1, SLC5A1, ASNS, CPA4, PADI2, USP37, FGL1, PADI4, S100A8, BPI, EN1, ARG1, CD300LG, SULT1E1, GRB7, RARRES1, RUBCNL, PITPNM3, PTGS2, CHRDL1, S100A7, CEACAM8, PCDHB3, AZU1, PPP1R14C, GSDMB, HPDL, ANXA3, CENPI, OLFM4, IGF2BP3, AIF1L, PPP1R3G, IGF2BP2, C14orf93, ELANE, MMP8, SLX4, HMMR, BIRC5, FAM13A, GLYATL2, C4BPB, MMP1, SERPINB5, VLDLR, MYOZ1, IVL, MAGEA9, SULT1B1, DGKG, PADI3, NCAN, BCAT1, ADAMTS1, UBASH3B, WNT11, ADIPOQ, CDA, RETN, FASTK, JARID2, RTTN, CASP14, CLCA2, PRDM15, MAGEB4, ADGB, CCNB2, CALML4, ABCA8, SERPINB10, A2ML1, ITGB3BP, S100A12, FABP6, MFAP3, CAMP, MERTK, PNMT, POLR3G, PSAT1, MMP9, GPT2, NDRG4, ZSWIM9, ASS1, MAB21L4, SKA1

Column: 41698_2019_87_MOESM16_ESM.xlsx-Sheet1-Unnamed_4
Caption: that were exclusive to either lung or breast cancers (Fig. 5f; Supplementary Data file S**15**)  Data file S15
Genes (57): SIGLEC9, XRCC3, IRF4, FABP7, CD33, PADI3, PSAT1, PRAME, PLCXD3, RAD51D, POLR3G, CXCL10, SULT1E1, MARCO, CBS, LCN2, ULBP2, UBE2C, NUDT7, BIRC5, CCNE2, DEFA4, CDH2, S100A12, CXCL5, TRIP13, S100A8, TRAK1, BCAN, BPI, GLYATL2, KPNA2, KIF18B, BMP8A, PPP1R1A, IGF2BP3, CDCA2, PPP1R35, PHGDH, MYOC, POU2AF1, IDO1, GMNN, RUBCNL, PTGS2, ASNS, LILRB5, JARID2, NCAPH, SKA1, S100A9, PRMT2IP, RETN, CHTF8, MMP8, GAL3ST2, SLC26A2

Column: 41698_2019_87_MOESM16_ESM.xlsx-Sheet1-Upregulated_in_low-risk_group
Caption: that were exclusive to either lung or breast cancers (Fig. 5f; Supplementary Data file S**15**)  Data file S15
Genes (62): LSAMP, POC1B, COQ4, MFAP4, KLHDC9, IPCEF1, ASH1L, TMEM51, LILRB1, CCDC28B, HMGA2, TMEM131L, INMT, FOXP3, AKIP1, MYT1, FBF1, PAGE5, GYPC, CXCL13, UBXN10, TFF1, PRSS3, SHE, E4F1, ADGRG5, RASSF6, ZNF658, CHGA, ODAD4, CACNA2D2, NANOS1, TGFBR2, KLF12, GZMB, WFDC2, SCARF1, CSN1S1, MOB3C, NGFR, RIPK4, BBS5, CNTLN, PEG3, RIMS3, CSN3, IL10RB, MAGEA3, LILRB5, FAM174A, C9orf40, COL17A1, CALHM6, SYNGR1, SULT1C2, NAGPA, BRI3BP, KCTD17, SHQ1, USP43, TP63, FZD8

Column: 41698_2019_87_MOESM16_ESM.xlsx-Sheet1-Unnamed_6
Caption: that were exclusive to either lung or breast cancers (Fig. 5f; Supplementary Data file S**15**)  Data file S15
Genes (151): SAYSD1, RGS1, USP30, OMA1, TTYH1, PSEN2, LMBRD2, ZNF134, CDKL5, PNPLA7, HLA-DOA, FZD1, FZD7, TMEM181, SCD5, OBSCN, GXYLT2, TGOLN2, TMEM68, MAN1C1, MOB3B, SNAPC4, TMEM185B, BCAP29, CRYGD, NYNRIN, SLCO2A1, PEX26, TAPT1, CHPF, SDC2, VAMP4, CD63, CTF1, DCUN1D3, ELAPOR1, CALHM6, CEL, YIPF5, CD82, NOSTRIN, SINHCAF, SDHAF4, ORMDL3, LRMDA, HSD17B14, WFDC2, DNAJC5, SERHL2, NPHP1, SFT2D2, SLPI, NDUFAF8, CLCC1, FAM174A, CCSAP, HMGN1, ITPRIPL2, SLC9D1, FNIP1, UBXN10, ARV1, TTC22, CDIPT, GPRC5A, FGFBP1, ZNF385B, NRIP1, CRYBG2, MLLT6, FLVCR1, GPR108, C12orf75, NTM, FAM241A, SESN3, TMEM186, GTF3A, CDH6, REEP6, SLC20A2, KLRG2, C11orf52, PEX13, HMGA1, ITGB8, ZDHHC21, COLEC12, MPLKIP, CD151, HMGN3, DCHS1, BNIP3L, SGCE, BCAP31, SPTLC3, TRIQK, PODNL1, MGAT4A, CAV1, TMEM245, SLC37A4, ID4, SEC61B, ZFAND3, SLC38A1, RAB5IF, TPST2, DRAM2, NAGPA, PRR5, SCARB1, PCSK6, AXDND1, TFEC, TMEM97, CMTM4, ZNF324, CCDC112, DNAAF9, CEBPA, LTBR, COL2A1, AOAH, TMEM205, TSPAN13, REEP5, UQCC6, CD58, RAB20, SLC50A1, CHAD, HYAL2, CDK2AP2, C16orf86, FOXN3, TNFRSF14, ZFP90, AGPAT4, ZNF581, CHPT1, ZNF12, CYBRD1, MIPOL1, BNIP3, RNFT1, YPEL2, RETREG1, THSD7A, SLC11A2, CLVS2

Column: 41698_2019_87_MOESM16_ESM.xlsx-Sheet1-Unnamed_7
Caption: that were exclusive to either lung or breast cancers (Fig. 5f; Supplementary Data file S**15**)  Data file S15
Genes (14): SIMC1, CCSAP, AVIL, DTD2, BRF2, CHRM2, CLIP4, DERL3, COL9A1, AKAP19, THAP1, MARVELD3, BMF, TMEM17

Column: 41698_2019_87_MOESM16_ESM.xlsx-Sheet1-Unnamed_8
Caption: that were exclusive to either lung or breast cancers (Fig. 5f; Supplementary Data file S**15**)  Data file S15
Genes (166): KIAA1328, ABAT, BNIP3L, ALG14, RTN2, SCAND1, PLXDC1, ADAMTS15, HEXIM2, PLA2G4F, N4BP2L1, SDHC, ZNF628, COX7B, GFRA1, TMEM41B, MPC1, PHC1, LURAP1L, BBS5, PGR, TMEM26, ZNF282, ZNF655, ITGB8, RAMP2, MANBAL, IGSF1, CLDN3, CACNA2D2, CEBPA, BLTP2, HMGN4, BNIP3, DNAAF9, REEP5, TPRG1, SCUBE2, TMEM17, GSTM5, GHITM, PTN, OBP2B, PCP2, SDHAF4, PDGFC, SLC38A9, ZBTB44, HPD, SRD5A3, EVL, GSTM4, DNAAF8, PTDSS2, CYP4B1, MAPT, MLLT6, TCEAL3, SERF2, TBX1, DRAM2, ZNF140, ZSCAN30, SLC25A14, PEX16, TAF1B, GP2, DNALI1, SLC66A2, VCF1, SCUBE1, C16orf86, ZBTB24, LENG1, ZNF771, YAF2, CCSAP, VEZF1, HMGN3, ZNF587B, KRT24, FOSB, CLCC1, NINJ2, OLFML2A, DUS4L, NDUFB2, ELAPOR1, GPRASP2, ZNF436, BMF, HMGN2, KMT5C, CCDC74A, ZNF703, C12orf75, SNAPC5, C19orf33, CYBRD1, NDUFAF8, REEP6, GATA3, DCDC2, SLC67A1, ZNF12, FMO5, LRRC17, XBP1, HMGA1, ZBTB3, ZMYND10, C1orf21, ATP5IF1, ZNF385B, JAGN1, BMAL1, AGR3, TEX9, DTD1, CMTM4, ABHD17A, FAM204A, SYVN1, OPA3, HMGN1, STMN3, TGOLN2, PCSK6, IRS1, PAX7, C18orf32, ACADSB, RNF185, COL9A1, GREB1, ESR1, PRR15, ZNF174, STC2, BRF2, THAP1, ZNF581, CERS4, KLHDC8B, USP30, C9orf40, CEP83, TFF1, UBXN10, CDKL5, LYRM9, FGFBP1, SFMBT2, COX17, DCUN1D2, RNF121, TCEAL4, CACHD1, MPLKIP, BBC3, ADAMTS7, ZFP90, PLEKHH2, CRIP1, FBXL17, CMBL

Column: 41698_2019_87_MOESM16_ESM.xlsx-Sheet1-Unnamed_9
Caption: that were exclusive to either lung or breast cancers (Fig. 5f; Supplementary Data file S**15**)  Data file S15
Genes (158): ADAMTS14, TMEM238, CAV1, PTN, ZDHHC21, C18orf21, ATXN7, RIPK4, TMEM79, NEMP1, HMGN2, SDC2, OLFML2A, CERS4, HACD2, PNMA8B, PCSK9, TFF3, TRAM2, COL9A1, DCPH1, C1orf21, PEX5L, NTM, ZNF696, MT-CO3, GPRC5A, CHPT1, PPP4R4, ABHD17A, ATP5IF1, BMF, GLOD5, LMBRD2, TRH, C18orf32, RNF170, STMN3, ESR1, NPDC1, BCL11B, AGR3, SYVN1, SCD5, ELAPOR2, TFF1, ZNF205, SDHC, ZBTB12, RET, DTD2, SHISA2, DNAAF9, ABAT, DNAJC14, NPY1R, TMEM17, CDS2, PIGH, KRTCAP3, ZNF771, ADIRF, SLC17A5, MANBAL, ITGB8, ADCY5, SCUBE2, PGBD2, PKIB, ZFP90, REEP1, ZNF140, THAP1, PDIA2, EGR2, ENDOV, SCUBE3, SLC11A2, TMEM185B, CYSTM1, MNMIP1, FAM174A, TPRG1, ELAPOR1, IGSF1, FMO5, TRIM72, CD151, MAPT, ZNF12, PRICKLE3, ID4, PCP2, N4BP2L1, RHEX, REEP6, STC2, HMGN1, MAGEB2, TCEAL3, NELL2, ZNF436, BNIP3, RNF185, ZNF628, SCARF2, C1orf210, NOSTRIN, CYBRD1, GRTP1, DCBLD1, ATP6V1G2, ACADL, BCAP29, PRR15, CD34, ZNF385B, CITED4, ZBTB24, HEMK1, PKD2, SGSM2, CYP2A6, STIL, UBXN10, CYP4F22, HMGN3, ZBTB41, MEGF9, BRF2, BNIPL, GFRA1, IRS4, ZNF282, SLC38A1, CASD1, C16orf86, DCUN1D2, RPH3AL, LYRM9, CCSAP, KIAA1328, BAHD1, SLC7A8, HMGA1, SCUBE1, TMEM26, HMGN4, MBOAT1, TGOLN2, TMEM181, VSTM2A, GP2, PLXDC1, C19orf33, DOK7, MARVELD3, GREB1

Column: 41698_2019_87_MOESM4_ESM.xlsx-Sheet1-Unnamed_0
Caption: list across multiple cancer types at the individual gene level (Fig. 1b and Table S**3**)  Data file S3
Genes (29): CPB2, ADAMTS8, SPP1, WIF1, CD36, CXCL13, SFTPC, FCN3, MAMDC2, GREM1, OGN, CHRDL1, COL11A1, ABI3BP, CTHRC1, LPL, CXCL2, COL10A1, SFTPD, HHIP, S100A12, TNNC1, PCOLCE2, SFTPA2, S100A2, MMP1, COL6A6, IL6, MMP12
